Gene lists read by software from the paper's tables and supplementary files (Rummagene). Names were converted to human gene symbols, whatever the organism studied; row order is not kept.

Genes (120): ADCY10, ADM, ADORA1, ADORA2A, AHR, AIFM3, ALDOC, ANXA1, APBB2, APLP1, APOE, AQP1, ARHGEF4, ARHGEF6, ASCL1, BCL11B, BCL2, BCL2L14, BIRC3, BMP6, BMP7, BTC, BTG2, CAMK1D, CAPN3, CARD6, CASP10, CAV1, CD44, CEACAM5, CHST11, CITED1, CLCF1, CORO1A, CTSC, CXCR4, DAPK1, DLX1, EGLN3, EGR1, ELMO3, EPHA2, EPHA7, ERBB4, F2R, FCMR, FLT4, FRZB, FYN, FZD5, GATA6, GDF15, GDNF, GJA1, GPR65, GRIK2, HCAR2, HIF1A, HIPK2, HOXA5, IFI6, IFIH1, IL1RN, INHBB, INHBE, ITGA1, ITGA6, ITM2C, ITPR1, KCNMA1, LCN2, LTBR, MAGI3, MDK, NET1, NLRP1, NQO1, NR4A3, NUPR1, OSGIN1, P2RX7, PAK6, PEG10, PIM1, PMAIP1, PNMA2, PPARG, PPARGC1A, PRKCA, PRLR, PSMB8, PTGS2, PTPRH, RNF152, SCIN, SELL, SEMA3A, SGK1, SHC4, SHH, SLC5A8, SLIT2, SNCB, SOCS2, SOX9, SULF1, TGFB2, TGFB3, TGM2, TLR2, TNF, TNFAIP3, TNFRSF18, TNFRSF21, TNFSF10, TP63, TWIST1, UMODL1, VAV1, VIM
Column: 12964_2018_267_MOESM6_ESM.xls-差异基因总数_-_表格_1-AccID
Caption: For MCF7 cells, the percentage of total apoptotic cells increased from 4.27% (wild-type) to 11.**6**  Table S3. In MCF7 RHBDD1 knock-out cells, 8 upregulated genes that promoted the apoptotic process and 22 downregulated genes that inhibited the apoptotic process were listed. (XLS 31 kb)

Genes (30): ANXA1, APBB2, AQP1, ARHGEF6, ASCL1, BIRC3, BTG2, CAMK1D, CD44, CEACAM5, DAPK1, EGR1, ERBB4, FLT4, GATA6, GDNF, HIF1A, KCNMA1, NR4A3, NUPR1, P2RX7, PIM1, PNMA2, PSMB8, SHH, SOCS2, SOX9, TGFB3, TGM2, TNFRSF18
Column: 12964_2018_267_MOESM6_ESM.xls-抑_促_凋亡基因_-_表格_1-Unnamed_1; 12964_2018_267_MOESM6_ESM.xls-抑_促_凋亡基因_-_表格_1-Unnamed_9

Genes (1253): A2ML1, AARD, ABCA1, ABCA10, ABCA12, ABCB4, ABCC11, ABCC12, ABCC2, ABCG2, ABHD14A, ABHD2, ABI3BP, ABLIM3, ACADL, ACE2, ACOX2, ACP5, ACP7, ACSBG1, ACSL1, ACTRT3, ADA2, ADAM2, ADAMTS15, ADAMTS19, ADAMTS9, ADAMTSL5, ADCY10, ADCY5, ADCY7, ADD3, ADGRA2, ADGRF4, ADGRG2, ADGRG5, ADGRL2, ADGRL3, ADM, ADORA1, ADORA2A, ADORA2B, AFAP1L2, AHR, AIFM3, AJAP1, AKAP5, AKR1C3, ALDH1L2, ALDH2, ALDH3A1, ALDH3B1, ALDH3B2, ALDOC, ALOX12B, ALOX5, AMDHD2, AMER2, AMPD3, AMTN, ANK1, ANKRD18B, ANKRD33B, ANKRD35, ANKS1B, ANO2, ANO7, ANOS1, ANP32E, ANXA1, ANXA3, AOX1, AP1S3, APBB2, APC2, APLP1, APOD, APOE, APOL4, APOL6, AQP1, AQP3, ARC, AREG, ARHGAP26, ARHGAP31, ARHGAP36, ARHGAP42, ARHGEF4, ARHGEF6, ARID5A, ARMH1, ARSH, ARSJ, ART4, ASB13, ASCL1, ASPH, ASS1, ATF3, ATL1, ATP6V0D2, ATP6V1B1, ATP8A2, ATP8B1, AUTS2, AXIN2, AZGP1, B3GALNT1, B3GALT5, B3GNT5, B4GALNT3, BAMBI, BANK1, BCL11B, BCL2, BCL2L14, BEGAIN, BEND5, BEND6, BEND7, BFSP2, BHLHE40, BIRC3, BLNK, BMP6, BMP7, BMPER, BOC, BPIFB1, BRINP1, BRINP2, BRINP3, BSN, BST2, BTC, BTG2, BTN3A1, C12orf60, C17orf107, C19orf38, C1R, C1RL, C1orf116, C2, C3orf62, CA2, CABCOCO1, CACNA1C, CACNA1D, CACNA1I, CACNA2D4, CACNB2, CADPS, CALML5, CALY, CAMK1D, CAMK2B, CAMP, CAP2, CAPN12, CAPN13, CAPN3, CAPN5, CAPN9, CAPS2, CARD6, CARMIL3, CASP10, CASS4, CATSPERZ, CAV1, CAV2, CAVIN1, CBLN4, CC2D2B, CCDC160, CCDC180, CCDC33, CCDC68, CCDC78, CCDC82, CCDC83, CCDC89, CCDC9B, CCNI2, CCNO, CD44, CD72, CDC42EP3, CDH18, CDH26, CDIN1, CDK14, CDKN1C, CDKN2C, CDKN2D, CDSN, CDV3, CEACAM5, CEACAM6, CEBPD, CECR2, CEL, CELF3, CEMIP, CENPV, CEP112, CES4A, CFAP300, CFAP43, CFAP53, CFAP69, CFAP74, CFB, CFL2, CGAS, CHAC2, CHGA, CHN1, CHRD, CHST11, CHST8, CIBAR1, CILP2, CIMAP3, CIROZ, CITED1, CKB, CKMT1A, CKMT1B, CLCA2, CLCF1, CLCN4, CLDN15, CLEC18B, CLEC7A, CLIC3, CLIC6, CLPSL1, CLSTN2, CLTRN, CLYBL, CMTM3, CNN2, CNTNAP1, CNTNAP2, COL12A1, COL13A1, COL16A1, COL21A1, COL3A1, COL4A4, COL4A6, COL5A1, COL6A3, COL9A3, COLGALT2, COLQ, COPZ2, CORO1A, CORO2A, COX6B2, COXFA4L3, CP, CPA4, CPD, CPE, CPEB1, CPNE4, CPNE5, CPNE7, CPS1, CPXM2, CREB3L1, CROT, CRYBG3, CSMD3, CSRP2, CST9, CST9L, CSTA, CT83, CTF1, CTSC, CTSE, CTSK, CTSS, CTSV, CTSZ, CUX2, CXCL1, CXCL8, CXCR4, CYB5R2, CYBRD1, CYP1A1, CYP26B1, CYP2B6, CYP2J2, CYP4B1, CYP4X1, DAPK1, DBN1, DCAF12L2, DEPP1, DGKA, DHRS3, DHRSX, DIO1, DIO2, DIRAS2, DISC1, DISP2, DLEC1, DLG2, DLGAP1, DLL1, DLX1, DLX2, DMTN, DNAAF11, DNAH11, DNAH3, DNAJA4, DNAJC6, DOC2B, DOCK11, DOK3, DPF3, DPYD, DRC10, DRD2, DSC1, DSC2, DSCAML1, DUSP4, DUT, DYRK4, EBF2, ECEL1, EDA2R, EDN1, EFNB2, EFS, EGLN3, EGR1, EHD2, ELAC1, ELAVL2, ELF3, ELF5, ELFN2, ELL2, ELMO3, ELMOD1, ELOVL3, ELOVL4, ELP3, EML6, ENHO, ENKD1, ENOX1, ENPP2, ENTPD1, EOMES, EPAS1, EPHA2, EPHA6, EPHA7, EPHB1, EPHB6, ERBB4, ERFE, ERGIC1, ERO1B, ERP27, ESAM, ESCO2, EVPLL, EVX1, EXTL1, EYA2, EYA4, F2R, FAHD2B, FAM133A, FAM149A, FAM171A1, FAM184B, FAM81A, FAT1, FAT4, FAXC, FAXDC2, FBLN7, FBXO27, FBXO32, FCGR2A, FCGR2B, FCGR2C, FCHO1, FCMR, FFAR2, FGF12, FGFR4, FIGN, FLT4, FOSB, FOXD4L1, FOXD4L4, FOXD4L5, FOXI3, FOXP2, FRAS1, FRK, FRMD4A, FRMD4B, FRY, FRZB, FSTL4, FUOM, FUT4, FUT5, FUT9, FYB2, FYN, FZD5, FZD8, GABARAPL1, GABRG2, GAL3ST2, GALM, GALNT14, GALNT16, GALNT4, GAMT, GARIN1A, GASK1B, GATA6, GATM, GDF15, GDNF, GDPD3, GFRA3, GGT1, GGT5, GHR, GJA1, GJB2, GLCCI1, GLI1, GLRA3, GNA15, GNAI1, GNAO1, GNB4, GNE, GNPDA2, GOLGA8N, GOLM1, GPC3, GPC6, GPNMB, GPR146, GPR179, GPR19, GPR37L1, GPR39, GPR65, GPR68, GPR87, GPRC5A, GPX2, GPX3, GPX8, GREB1L, GRIA2, GRID1, GRIK2, GRIK3, GRIK4, GRIN2C, GRK3, GSAP, GSDMB, GSG1L, GSTA1, GSTM1, GUCY1A2, H2BW1, H3C10, H3C12, H4C11, HAAO, HCAR2, HCAR3, HCN4, HECW1, HECW2, HEY2, HFE, HIF1A, HIPK2, HLA-B, HMCN1, HMGCLL1, HMGCS2, HNF4G, HOXA10, HOXA13, HOXA5, HOXB2, HOXB3, HOXB6, HOXB9, HOXC5, HOXC8, HPGD, HPSE, HRH2, HS3ST1, HS3ST3A1, HS3ST5, HS6ST2, HSD17B11, HSH2D, HSPB8, HSPG2, HYI, ICAM1, IFI6, IFIH1, IFITM10, IFTAP, IGF2BP2, IGFBP5, IGSF1, IGSF9B, IKZF2, IL11RA, IL16, IL17C, IL1R1, IL1RN, IL20RA, IL23A, IMPA1, INAVA, INHBB, INHBE, INTU, IQCN, IRAK2, IRX2, IRX3, IRX5, ISG15, ITGA1, ITGA2, ITGA6, ITGA8, ITGB4, ITGB6, ITIH2, ITM2C, ITPKA, ITPR1, ITPRID2, IYD, JAKMIP3, JAM2, JUNB, KCNB1, KCNG1, KCNG3, KCNJ8, KCNMA1, KCNN4, KCNV1, KHDC1, KIAA0040, KIF1A, KIF26A, KIF5C, KIFC3, KIT, KLF4, KLF7, KLF9, KLHDC7A, KLHL13, KLHL4, KLHL7, KLK10, KLK11, KLK12, KLK13, KLK14, KLK6, KLK7, KLK8, KLK9, KMO, KPNA7, KRT23, KRTCAP3, L3MBTL3, LAG3, LAGE3, LAMB3, LAMC2, LAMP3, LBR, LBX2, LCN2, LDHD, LDLR, LDLRAD4, LFNG, LGALS9, LGR6, LHFPL5, LIMCH1, LIMK2, LIPE, LIPH, LMBR1, LMO7, LOC102723750, LOC728392, LONRF3, LOXL1, LOXL4, LRATD1, LRFN5, LRG1, LRIG1, LRMDA, LRP1B, LRP4, LRRN1, LSMEM1, LTBR, LYN, MAF, MAGEC3, MAGI3, MALL, MALRD1, MAML2, MAN1A1, MAOB, MAP1A, MAP1B, MAPK12, MAPK13, MAPK8IP2, MAPRE2, MARK1, MATN3, MBOAT1, MCIDAS, MDH1B, MDK, ME1, ME2, ME3, MEGF9, MEIOC, MEIS1, MEIS2, MELTF, MESP1, METAP1D, MFAP2, MFAP3L, MGAT3, MGAT4A, MICAL2, MINAR1, MKRN3, MKX, MMD, MME, MMP25, MMRN2, MN1, MOCS2, MPPED2, MPZL2, MPZL3, MRAS, MRC2, MROH7, MSMB, MT1X, MTCL1, MTSS1, MTURN, MUC16, MUC5AC, MUC5B, MXD1, MYCL, MYEOV, MYLK, MYLK4, MYO16, MYOM1, MYOZ1, MYRFL, N4BP3, NAPRT, NBPF4, NBPF6, NCMAP, NCR3LG1, NDRG1, NDRG4, NECTIN3, NEDD4L, NELL2, NET1, NEU4, NFASC, NFIA, NIPSNAP3B, NKAIN1, NKPD1, NLGN3, NLRP1, NLRX1, NMB, NMD3, NMNAT2, NPAS2, NPAS3, NPC1L1, NPR1, NQO1, NR2F2, NR4A3, NT5C2, NTN4, NUCB2, NUDT14, NUDT7, NUGGC, NUP42, NUPR1, NXPE3, NXPH4, NYNRIN, OLFML3, ONECUT1, OPLAH, OSBPL3, OSBPL6, OSGIN1, OSMR, OTOF, OTUD7A, OTULINL, P2RX7, PABPC1L2B, PABPC4L, PAG1, PAK6, PANK1, PARP14, PARP9, PBK, PCDH10, PCDH7, PCDH9, PCDHB13, PCDHB5, PDE10A, PDE4C, PDE6A, PDE6B, PDE8B, PDK4, PDLIM3, PEG10, PER1, PERM1, PEX5L, PGCKA1, PGLYRP4, PHACTR1, PHETA2, PHF21B, PHGDH, PHLDB2, PI15, PIERCE2, PIGN, PIK3R5, PIM1, PIP5K1B, PIR, PITPNM1, PITX1, PITX3, PIWIL4, PKHD1L1, PKIA, PKIB, PKN3, PKP3, PLA2G10, PLA2G3, PLAC1, PLCB2, PLCXD2, PLCXD3, PLD1, PLEK2, PLEKHA7, PLEKHB1, PLEKHD1, PLEKHG1, PLEKHG4B, PLEKHG6, PLEKHH2, PLEKHM3, PLIN2, PLIN4, PLLP, PLPP1, PLS3, PLSCR4, PLXNA2, PLXNA4, PMAIP1, PNCK, PNMA2, POC1B-GALNT4, PODNL1, POTEE, POTEF, POTEI, POU2F2, POU5F1, POU6F1, PPARG, PPARGC1A, PPFIA2, PPFIA4, PPP1R1C, PRAP1, PRDM6, PRELID2, PRG4, PRKAR2B, PRKCA, PRKG1, PRLR, PROB1, PRODH, PRR22, PRRT4, PRRX2, PRSS12, PRSS23, PRSS35, PSCA, PSD3, PSG9, PSMB8, PSTK, PTGER3, PTGES, PTGS2, PTK6, PTPRH, PTPRN2, PTPRQ, PTPRT, PWWP3B, QDPR, QPCT, QRICH2, RAB11FIP1, RAB27B, RAB32, RAB37, RAB39B, RAI14, RAI2, RAMP3, RANGRF, RARRES2, RASAL1, RASGEF1C, RASGRP1, RASSF4, RBP7, RCN1, RDH10, RDH5, RDM1, RDX, REG4, RELB, RENBP, RFLNA, RGCC, RGL3, RGPD8, RGS2, RGS22, RHOBTB3, RHOF, RILP, RIMKLA, RIMS2, RIMS4, RIPOR3, RND3, RNF150, RNF152, RNF207, RNF32, ROBO1, RTBDN, RTN4R, RUBCNL, RUMY1, RUNDC3A, RUNX1, RUNX2, S100A16, S100A6, S100P, SACK1A, SACK1E, SACK1F, SAMD9, SAT1, SCARA5, SCARF1, SCG2, SCG5, SCIN, SCNN1A, SCUBE2, SDC2, SDCBP, SDCBP2, SDR16C5, SEC14L5, SECTM1, SELENOP, SELL, SEMA3A, SEMA3D, SEMA5A, SEPTIN3, SERPINA11, SERPINE2, SFMBT2, SGCE, SGCG, SGK1, SH2D4A, SH2D5, SH3GL3, SH3RF2, SH3TC1, SH3TC2, SHC4, SHH, SHISA2, SHROOM1, SIGLEC15, SIGMAR1, SIM1, SIPA1, SIRPA, SKA1, SKAP1, SLA2, SLC11A1, SLC12A8, SLC14A1, SLC16A4, SLC16A5, SLC17A7, SLC17A9, SLC18A2, SLC1A1, SLC1A2, SLC1A4, SLC22A15, SLC22A4, SLC24A3, SLC25A18, SLC26A1, SLC27A6, SLC28A2, SLC28A3, SLC2A12, SLC2A14, SLC2A6, SLC30A3, SLC44A3, SLC44A4, SLC45A3, SLC47A1, SLC4A5, SLC5A12, SLC5A5, SLC5A8, SLC60A1, SLC6A14, SLC6A17, SLC7A5, SLC8A1, SLC9A4, SLCO2A1, SLFN11, SLFN5, SLIT1, SLIT2, SLITRK4, SLITRK6, SMAD9, SMARCA1, SMC1B, SMCO3, SMIM22, SMIM5, SMOC2, SMPD3, SMPDL3B, SNAI1, SNCB, SNTN, SOCS2, SORCS1, SORL1, SOX11, SOX2, SOX21, SOX5, SOX9, SP100, SPACDR, SPAG17, SPAG4, SPATA18, SPATA24, SPATA9, SPATS2L, SPC24, SPINK5, SPOCK1, SPOCK2, SPRY4, SPTB, SPTBN4, SPTSSB, SRARP, SRGAP3, SSPN, SSTR2, ST6GALNAC1, ST6GALNAC5, ST8SIA4, STC2, STEAP2, STEAP4, STK31, STON2, STOX1, STRA6, STRIP2, STUM, SULF1, SULT1C4, SUSD2, SYN1, SYNE3, SYNPO2, SYPL2, SYT10, SYT13, SYT17, SYTL2, SYTL4, TAPBPL, TBC1D31, TBC1D8B, TBX19, TBXAS1, TCEA3, TCEAL8, TCIRG1, TDRD1, TENM1, TENM3, TENM4, TET2, TEX14, TEX19, TFF2, TFF3, TFR2, TGFB1I1, TGFB2, TGFB3, TGFBI, TGFBR3, TGM2, TH, TIFA, TIMP2, TLCD3B, TLCD4, TLE4, TLR2, TMEM106A, TMEM117, TMEM130, TMEM140, TMEM150C, TMEM182, TMEM198, TMEM238L, TMEM253, TMEM26, TMEM40, TMEM59L, TMEM63C, TMEM86A, TMEM8B, TMEM92, TMEM94, TMOD1, TMOD2, TMTC1, TMX3, TNF, TNFAIP2, TNFAIP3, TNFRSF11A, TNFRSF18, TNFRSF21, TNFSF10, TNFSF4, TNNT2, TNS1, TNXB, TP63, TPM2, TRA, TRAK2, TRAM1L1, TRDN, TRIM14, TRIM29, TRIM47, TRIM54, TRIM74, TRIP6, TRMT9B, TRPC6, TRPV6, TSPAN1, TSSK6, TUBB8, TWIST1, TXLNB, TYMP, TYRP1, UBE2D4, UBL3, UGT1A1, UGT1A10, UGT1A3, UGT1A4, UGT1A5, UGT1A6, UGT1A7, UGT1A8, UGT1A9, UGT2B10, UGT2B11, UGT2B15, UGT3A2, UMODL1, UNC13D, UPK3B, USP18, USP51, VANGL2, VAT1L, VAV1, VEPH1, VIM, VSNL1, VWA2, VWA7, WDFY4, WDR90, WLS, WNK4, WSB1, XYLT1, ZBTB20, ZBTB7C, ZC3H12C, ZC4H2, ZCCHC18, ZDBF2, ZDHHC2, ZFP36, ZFP92, ZIC5, ZKSCAN7, ZMYND15, ZNF135, ZNF197, ZNF222, ZNF280A, ZNF296, ZNF347, ZNF395, ZNF404, ZNF442, ZNF462, ZNF469, ZNF486, ZNF491, ZNF492, ZNF506, ZNF532, ZNF583, ZNF608, ZNF681, ZNF69, ZNF711, ZNF727, ZNF732, ZNF747, ZNF771, ZNF853, ZNF90, ZNRF1, ZSCAN30
Column: 12964_2018_267_MOESM2_ESM.xls-caseVScontrol_FC2_FDR0_05-AccID
Caption: of each RNA sample was prepared using the Illumina TruSeq RNA Library Prep Kit v**2**  Table S2. Differentially expressed genes were listed in MCF7 RHBDD1 knock-out cells versus wild-type cells. (XLS 500 kb)

Genes (1258): A2ML1, AARD, ABCA1, ABCA10, ABCA12, ABCB4, ABCC11, ABCC12, ABCC2, ABCG2, ABHD14A, ABHD2, ABI3BP, ABLIM3, ACADL, ACE2, ACOX2, ACP5, ACP7, ACSBG1, ACSL1, ACTRT3, ADA2, ADAM2, ADAMTS15, ADAMTS19, ADAMTS9, ADAMTSL5, ADCY10, ADCY5, ADCY7, ADD3, ADGRA2, ADGRF4, ADGRG2, ADGRG5, ADGRL2, ADGRL3, ADM, ADORA1, ADORA2A, ADORA2B, AFAP1L2, AHR, AIFM3, AJAP1, AKAP5, AKR1C3, ALDH1L2, ALDH2, ALDH3A1, ALDH3B1, ALDH3B2, ALDOC, ALOX12B, ALOX5, AMDHD2, AMER2, AMPD3, AMTN, ANK1, ANKRD18B, ANKRD33B, ANKRD35, ANKS1B, ANO2, ANO7, ANOS1, ANP32E, ANXA1, ANXA3, AOX1, AP1S3, APBB2, APC2, APLP1, APOD, APOE, APOL4, APOL6, AQP1, AQP3, ARC, AREG, ARHGAP26, ARHGAP31, ARHGAP36, ARHGAP42, ARHGEF4, ARHGEF6, ARID5A, ARMH1, ARSH, ARSJ, ART4, ASB13, ASCL1, ASPH, ASS1, ATF3, ATL1, ATP6V0D2, ATP6V1B1, ATP8A2, ATP8B1, AUTS2, AXIN2, AZGP1, B3GALNT1, B3GALT5, B3GNT5, B4GALNT3, BAMBI, BANK1, BCL11B, BCL2, BCL2L14, BEGAIN, BEND5, BEND6, BEND7, BFSP2, BHLHE40, BIRC3, BLNK, BMP6, BMP7, BMPER, BOC, BPIFB1, BRINP1, BRINP2, BRINP3, BSN, BST2, BTC, BTG2, BTN3A1, C12orf60, C17orf107, C19orf38, C1R, C1RL, C1orf116, C2, C3orf62, CA2, CABCOCO1, CACNA1C, CACNA1D, CACNA1I, CACNA2D4, CACNB2, CADPS, CALML5, CALY, CAMK1D, CAMK2B, CAMP, CAP2, CAPN12, CAPN13, CAPN3, CAPN5, CAPN9, CAPS2, CARD6, CARMIL3, CASP10, CASS4, CATSPERZ, CAV1, CAV2, CAVIN1, CBLN4, CC2D2B, CCDC160, CCDC180, CCDC187, CCDC33, CCDC68, CCDC78, CCDC82, CCDC83, CCDC89, CCDC9B, CCNI2, CCNO, CD44, CD72, CDC42EP3, CDH18, CDH26, CDIN1, CDK14, CDKN1C, CDKN2C, CDKN2D, CDSN, CDV3, CEACAM5, CEACAM6, CEBPD, CECR2, CEL, CELF3, CEMIP, CENPV, CEP112, CES4A, CFAP300, CFAP43, CFAP53, CFAP69, CFAP74, CFB, CFL2, CGAS, CHAC2, CHGA, CHN1, CHRD, CHST11, CHST8, CIBAR1, CILP2, CIMAP3, CIROZ, CITED1, CKB, CKMT1A, CKMT1B, CLCA2, CLCF1, CLCN4, CLDN15, CLEC18B, CLEC7A, CLIC3, CLIC6, CLPSL1, CLSTN2, CLTRN, CLYBL, CMTM3, CNN2, CNTNAP1, CNTNAP2, COL12A1, COL13A1, COL16A1, COL21A1, COL3A1, COL4A4, COL4A6, COL5A1, COL6A3, COL9A3, COLGALT2, COLQ, COPZ2, CORO1A, CORO2A, COX6B2, COXFA4L3, CP, CPA4, CPD, CPE, CPEB1, CPNE4, CPNE5, CPNE7, CPS1, CPXM2, CREB3L1, CROT, CRYBG3, CSMD3, CSRP2, CST9, CST9L, CSTA, CT83, CTF1, CTSC, CTSE, CTSK, CTSS, CTSV, CTSZ, CUX2, CXCL1, CXCL8, CXCR4, CYB5R2, CYBRD1, CYP1A1, CYP26B1, CYP2B6, CYP2J2, CYP4B1, CYP4X1, DAPK1, DBN1, DCAF12L2, DEPP1, DGKA, DHRS3, DHRSX, DIO1, DIO2, DIRAS2, DISC1, DISP2, DLEC1, DLG2, DLGAP1, DLL1, DLX1, DLX2, DMTN, DNAAF11, DNAH11, DNAH3, DNAJA4, DNAJC6, DOC2B, DOCK11, DOK3, DPF3, DPYD, DRC10, DRD2, DSC1, DSC2, DSCAML1, DUSP4, DUT, DYRK4, EBF2, ECEL1, EDA2R, EDN1, EFNB2, EFS, EGLN3, EGR1, EHD2, ELAC1, ELAVL2, ELF3, ELF5, ELFN2, ELL2, ELMO3, ELMOD1, ELOVL3, ELOVL4, ELP3, EML6, ENHO, ENKD1, ENOX1, ENPP2, ENTPD1, EOMES, EPAS1, EPHA2, EPHA6, EPHA7, EPHB1, EPHB6, ERBB4, ERFE, ERGIC1, ERO1B, ERP27, ESAM, ESCO2, EVPLL, EVX1, EXTL1, EYA2, EYA4, F2R, FAHD2B, FAM133A, FAM149A, FAM171A1, FAM184B, FAM81A, FAT1, FAT4, FAXC, FAXDC2, FBLN7, FBXO27, FBXO32, FCGR2A, FCGR2B, FCGR2C, FCHO1, FCMR, FFAR2, FGF12, FGFR4, FIGN, FKBP7, FLT4, FOSB, FOXD4L1, FOXD4L4, FOXD4L5, FOXI3, FOXP2, FRAS1, FRK, FRMD4A, FRMD4B, FRY, FRZB, FSTL4, FUOM, FUT4, FUT5, FUT9, FYB2, FYN, FZD5, FZD8, GABARAPL1, GABRG2, GAL3ST2, GALM, GALNT14, GALNT16, GALNT4, GAMT, GARIN1A, GASK1B, GATA6, GATM, GDF15, GDNF, GDPD3, GFRA3, GGT1, GGT5, GHR, GJA1, GJB2, GLCCI1, GLI1, GLRA3, GNA15, GNAI1, GNAO1, GNB4, GNE, GNPDA2, GOLGA8N, GOLM1, GPC3, GPC6, GPNMB, GPR146, GPR179, GPR19, GPR37L1, GPR39, GPR65, GPR68, GPR87, GPRC5A, GPX2, GPX3, GPX8, GREB1L, GRIA2, GRID1, GRIK2, GRIK3, GRIK4, GRIN2C, GRK3, GSAP, GSDMB, GSG1L, GSTA1, GSTM1, GUCY1A2, H2BW1, H3C10, H3C12, H4C11, HAAO, HCAR2, HCAR3, HCN4, HECW1, HECW2, HEY2, HFE, HIF1A, HIPK2, HLA-B, HMCN1, HMGCLL1, HMGCS2, HNF4G, HOXA10, HOXA13, HOXA5, HOXB2, HOXB3, HOXB6, HOXB9, HOXC5, HOXC8, HPGD, HPSE, HRH2, HS3ST1, HS3ST3A1, HS3ST5, HS6ST2, HSD17B11, HSH2D, HSPB8, HSPG2, HYI, ICAM1, IFI6, IFIH1, IFITM10, IFTAP, IGF2BP2, IGFBP5, IGFL1, IGSF1, IGSF9B, IKZF2, IL11RA, IL16, IL17C, IL1R1, IL1RN, IL20RA, IL23A, IMPA1, INAVA, INHBB, INHBE, INTU, IQCN, IRAK2, IRX2, IRX3, IRX5, ISG15, ITGA1, ITGA2, ITGA6, ITGA8, ITGB4, ITGB6, ITIH2, ITM2C, ITPKA, ITPR1, ITPRID2, IYD, JAKMIP3, JAM2, JUNB, KCNB1, KCNG1, KCNG3, KCNJ8, KCNMA1, KCNN4, KCNV1, KHDC1, KIAA0040, KIF1A, KIF26A, KIF5C, KIFC3, KIT, KLF4, KLF7, KLF9, KLHDC7A, KLHL13, KLHL4, KLHL7, KLK10, KLK11, KLK12, KLK13, KLK14, KLK6, KLK7, KLK8, KLK9, KMO, KPNA7, KRT23, KRTCAP3, L3MBTL3, LAG3, LAGE3, LAMB3, LAMC2, LAMP3, LBR, LBX2, LCN2, LDHD, LDLR, LDLRAD4, LFNG, LGALS9, LGR6, LHFPL5, LIMCH1, LIMK2, LIPE, LIPH, LMBR1, LMO7, LOC102723750, LOC728392, LONRF3, LOXL1, LOXL4, LRATD1, LRFN5, LRG1, LRIG1, LRMDA, LRP1B, LRP4, LRRN1, LSMEM1, LTBR, LYN, MAF, MAGEC3, MAGI3, MALL, MALRD1, MAML2, MAN1A1, MAOB, MAP1A, MAP1B, MAPK12, MAPK13, MAPK8IP2, MAPRE2, MARK1, MATN3, MBOAT1, MCIDAS, MDH1B, MDK, ME1, ME2, ME3, MEGF9, MEIKIN, MEIOC, MEIS1, MEIS2, MELTF, MESP1, METAP1D, MFAP2, MFAP3L, MGAT3, MGAT4A, MICAL2, MINAR1, MKRN3, MKX, MMD, MME, MMP25, MMRN2, MN1, MOCS2, MPPED2, MPZL2, MPZL3, MRAS, MRC2, MROH7, MSMB, MT1X, MTCL1, MTSS1, MTURN, MUC16, MUC5AC, MUC5B, MXD1, MYCL, MYEOV, MYLK, MYLK4, MYO16, MYOM1, MYOZ1, MYRFL, N4BP3, NAPRT, NBPF4, NBPF6, NCMAP, NCR3LG1, NDRG1, NDRG4, NECTIN3, NEDD4L, NELL2, NET1, NEU4, NFASC, NFIA, NIPSNAP3B, NKAIN1, NKPD1, NLGN3, NLRP1, NLRX1, NMB, NMD3, NMNAT2, NPAS2, NPAS3, NPC1L1, NPR1, NQO1, NR2F2, NR4A3, NT5C2, NTN4, NUCB2, NUDT14, NUDT7, NUGGC, NUP42, NUPR1, NXPE3, NXPH4, NYNRIN, OLFML3, ONECUT1, OPLAH, OSBPL3, OSBPL6, OSGIN1, OSMR, OTOF, OTUD7A, OTULINL, P2RX7, PABPC1L2B, PABPC4L, PAG1, PAK6, PANK1, PARP14, PARP9, PBK, PCDH10, PCDH7, PCDH9, PCDHB13, PCDHB5, PDE10A, PDE4C, PDE6A, PDE6B, PDE8B, PDK4, PDLIM3, PEG10, PER1, PERM1, PEX5L, PGCKA1, PGLYRP4, PHACTR1, PHETA2, PHF21B, PHGDH, PHLDB2, PI15, PIERCE2, PIGN, PIK3R5, PIM1, PIP5K1B, PIR, PITPNM1, PITX1, PITX3, PIWIL4, PKHD1L1, PKIA, PKIB, PKN3, PKP3, PLA2G10, PLA2G3, PLAC1, PLCB2, PLCXD2, PLCXD3, PLD1, PLEK2, PLEKHA7, PLEKHB1, PLEKHD1, PLEKHG1, PLEKHG4B, PLEKHG6, PLEKHH2, PLEKHM3, PLIN2, PLIN4, PLLP, PLPP1, PLS3, PLSCR4, PLXNA2, PLXNA4, PMAIP1, PNCK, PNMA2, POC1B-GALNT4, PODNL1, POTEE, POTEF, POTEI, POU2F2, POU5F1, POU6F1, PPARG, PPARGC1A, PPFIA2, PPFIA4, PPP1R1C, PRAP1, PRDM6, PRELID2, PRG4, PRKAR2B, PRKCA, PRKG1, PRLR, PROB1, PRODH, PRR22, PRRT4, PRRX2, PRSS12, PRSS23, PRSS35, PSCA, PSD3, PSG9, PSMB8, PSTK, PTGER3, PTGES, PTGS2, PTK6, PTPRH, PTPRN2, PTPRQ, PTPRT, PWWP3B, QDPR, QPCT, QRICH2, RAB11FIP1, RAB27B, RAB32, RAB37, RAB39B, RAI14, RAI2, RAMP3, RANGRF, RARRES2, RASAL1, RASGEF1C, RASGRP1, RASSF4, RBP7, RCN1, RDH10, RDH5, RDM1, RDX, REG4, RELB, RENBP, RFLNA, RGCC, RGL3, RGPD8, RGS2, RGS22, RHOBTB3, RHOF, RILP, RIMKLA, RIMS2, RIMS4, RIPOR3, RND3, RNF150, RNF152, RNF207, RNF32, ROBO1, RTBDN, RTN4R, RUBCNL, RUMY1, RUNDC3A, RUNX1, RUNX2, S100A16, S100A6, S100P, SACK1A, SACK1E, SACK1F, SAMD9, SAT1, SCARA5, SCARF1, SCG2, SCG5, SCIN, SCNN1A, SCUBE2, SDC2, SDCBP, SDCBP2, SDR16C5, SEC14L5, SECTM1, SELENOP, SELL, SEMA3A, SEMA3D, SEMA5A, SEPTIN3, SERPINA11, SERPINE2, SFMBT2, SGCE, SGCG, SGK1, SH2D4A, SH2D5, SH3GL3, SH3RF2, SH3TC1, SH3TC2, SHC4, SHH, SHISA2, SHROOM1, SIGLEC15, SIGMAR1, SIM1, SIPA1, SIRPA, SKA1, SKAP1, SLA2, SLC11A1, SLC12A8, SLC14A1, SLC16A4, SLC16A5, SLC17A7, SLC17A9, SLC18A2, SLC1A1, SLC1A2, SLC1A4, SLC22A15, SLC22A4, SLC24A3, SLC25A18, SLC26A1, SLC27A6, SLC28A2, SLC28A3, SLC2A12, SLC2A14, SLC2A6, SLC30A3, SLC44A3, SLC44A4, SLC45A3, SLC47A1, SLC4A5, SLC5A12, SLC5A5, SLC5A8, SLC60A1, SLC6A14, SLC6A17, SLC7A5, SLC8A1, SLC9A4, SLCO2A1, SLFN11, SLFN5, SLIT1, SLIT2, SLITRK4, SLITRK6, SMAD9, SMARCA1, SMC1B, SMCO3, SMIM22, SMIM5, SMOC2, SMPD3, SMPDL3B, SNAI1, SNCB, SNTN, SOCS2, SORCS1, SORL1, SOX11, SOX2, SOX21, SOX5, SOX9, SP100, SPACDR, SPAG17, SPAG4, SPATA18, SPATA24, SPATA9, SPATS2L, SPC24, SPINK5, SPOCK1, SPOCK2, SPRY4, SPTB, SPTBN4, SPTSSB, SRARP, SRGAP3, SSPN, SSTR2, ST6GALNAC1, ST6GALNAC5, ST8SIA4, STC2, STEAP2, STEAP4, STK31, STON2, STOX1, STRA6, STRIP2, STUM, SULF1, SULT1C4, SUSD2, SYN1, SYNE3, SYNPO2, SYPL2, SYT10, SYT13, SYT17, SYTL2, SYTL4, TAPBPL, TBC1D31, TBC1D8B, TBX19, TBXAS1, TCEA3, TCEAL8, TCIRG1, TDRD1, TENM1, TENM3, TENM4, TET2, TEX14, TEX19, TFF2, TFF3, TFR2, TGFB1I1, TGFB2, TGFB3, TGFBI, TGFBR3, TGM2, TH, TIFA, TIMP2, TLCD3B, TLCD4, TLE4, TLR2, TMEM106A, TMEM117, TMEM130, TMEM140, TMEM150C, TMEM182, TMEM198, TMEM238L, TMEM253, TMEM26, TMEM40, TMEM59L, TMEM63C, TMEM86A, TMEM8B, TMEM92, TMEM94, TMOD1, TMOD2, TMTC1, TMX3, TNF, TNFAIP2, TNFAIP3, TNFRSF11A, TNFRSF18, TNFRSF21, TNFSF10, TNFSF4, TNNT2, TNS1, TNXB, TP63, TPM2, TRA, TRAK2, TRAM1L1, TRDN, TRIM14, TRIM29, TRIM47, TRIM54, TRIM74, TRIP6, TRMT9B, TRPC6, TRPV6, TSPAN1, TSSK6, TUBB8, TWIST1, TXLNB, TYMP, TYRP1, UBE2D4, UBL3, UGT1A1, UGT1A10, UGT1A3, UGT1A4, UGT1A5, UGT1A6, UGT1A7, UGT1A8, UGT1A9, UGT2B10, UGT2B11, UGT2B15, UGT3A2, UMAD1, UMODL1, UNC13D, UPK3B, USP18, USP51, VANGL2, VAT1L, VAV1, VEPH1, VIM, VSNL1, VWA2, VWA7, WDFY4, WDR90, WLS, WNK4, WSB1, XYLT1, ZBTB20, ZBTB7C, ZC3H12C, ZC4H2, ZCCHC18, ZDBF2, ZDHHC2, ZFP36, ZFP92, ZIC5, ZKSCAN7, ZMYND15, ZNF135, ZNF197, ZNF222, ZNF280A, ZNF296, ZNF347, ZNF395, ZNF404, ZNF442, ZNF462, ZNF469, ZNF486, ZNF491, ZNF492, ZNF506, ZNF532, ZNF583, ZNF608, ZNF681, ZNF69, ZNF711, ZNF727, ZNF732, ZNF747, ZNF771, ZNF853, ZNF90, ZNRF1, ZSCAN30
Column: 12964_2018_267_MOESM2_ESM.xls-caseVScontrol_FC2_FDR0_05-Symbol

Genes (73): AFAP1L2, AHR, ANXA1, APBB2, ASCL1, BCL2, BMP7, BRINP1, BRINP2, BRINP3, BTC, CAMK2B, CCNO, CDK14, CDKN1C, CDKN2C, CDKN2D, CENPV, CXCL8, CYP1A1, EDN1, ESCO2, FIGN, GATA6, GNAI1, H4C11, HIPK2, HOXA13, HPGD, JUNB, KLHL13, KLK10, MAPK12, MAPK13, MAPRE2, MCIDAS, MYO16, NR4A3, NUP42, NUPR1, PAK6, PIM1, PIWIL4, PKIA, PPP1R1C, PRKAR2B, PRKCA, PSMB8, PTGS2, RASSF4, RDX, RGCC, RGS2, SEPTIN3, SIPA1, SKA1, SLFN11, SMC1B, SMPD3, SOX11, SOX2, SOX9, SPC24, STOX1, SUSD2, TDRD1, TET2, TEX14, TEX19, TGFB2, TIMP2, TNF, TP63
Column: 12964_2018_267_MOESM7_ESM.xls-差异基因总数_-_表格_1-AccID
Caption: of all the cell cycle related genes (according to KEGG annotation).The heatmap revealed that **7**  Table S4. 73 genes were differentially expressed between RHBDD1 knock-out and wild-type MCF7 cells. (XLS 16 kb)

Genes (5): ASCL1, BRINP1, NR4A3, NUPR1, TGFB2
Column: 12964_2018_267_MOESM7_ESM.xls-阻抑_促进_细胞周期进程基因_-_表格_1-Unnamed_1; 12964_2018_267_MOESM7_ESM.xls-阻抑_促进_细胞周期进程基因_-_表格_1-Unnamed_9

Paper: PMC6172813
